Paper: PMC10921423
Source: Rummagene, which extracts columns of genes from supplementary tables. Genes are given as human symbols even where the study used another organism, and not in the table's order.

Column: v319.xml-Table_2-Antibody
Genes (11): GFAP HOXA1 HOXB1 HOXC4 HOXD1 MAP2 NANOG OPRM1 SOX2 SST TACR1
